Gene lists read by software from the paper's tables and supplementary files (Rummagene). Names were converted to human gene symbols, whatever the organism studied; row order is not kept.

Genes (10): IDO1, TLR9, IL10, HAVCR2, CXCL9, CCR7, CD4, CCL5, IL6, ITGAM
Column: LSA-2023-02110.nxml--Gene_symbol
Caption: regarding these hub genes, including their full names and functions, can be found in **Table 1**  Functional roles of 10 hub genesIL6IL10CXCL9ITGAMCCL5CD4IDO1HAVCR2TLR9CCR7

Paper: PMC10565673
